Paper: PMC3725265
Source: Rummagene, which extracts columns of genes from supplementary tables. Genes are given as human symbols even where the study used another organism, and not in the table's order.

Column: v1.xml-Table_3-Unnamed_0
Genes (9): CYP2E1 ADH1B ADH7 ALDH2 ADH4 ADH1C SOD2 SOD1 CAT
